Source: Rummagene, which extracts columns of genes from supplementary tables. Genes are given as human symbols even where the study used another organism, and not in the table's order.

Genes (14): EREG SCGB3A1 SH2D1B KIR2DL3 SLPI HSPA1A GZMB HLA-DQB1 PLXNA4 KLRC2 KLRC3 KIR3DL2 GNLY SFTPD
Column: fimmu-13-936707.nxml--Gene_symbol
Caption: the heatmap (Figure 1A). Intersection analysis identified 13 downregulated genes and seven upregulated genes (**Table 1**)  Immune differentially expressed genes of Vogt-Koyanagi-Harada diseaseHLA-DQB1KIR2DL3KIR3DL2KLRC2KLRC3SFTPDGNLYPLXNA4EREGSCGB3A1SH2D1BGZMBTRDJ1HSPA1ASLPIIGHV2-26IGHV3-15IGKV1D-12IGLV8-61TRAJ7

Paper: PMC9358976
